Paper: PMC8854650
Source: Rummagene, which extracts columns of genes from supplementary tables. Genes are given as human symbols even where the study used another organism, and not in the table's order.

Column: DataSheet1.CSV--ensembl_gene_id; DataSheet1.CSV--hgnc_symbol
Caption: Click here for additional data file
Genes (1067): A2ML1, ABCA10, ABCA5, ABCA6, ABCA8, ABCA9, ABCC9, ABCD2, ABHD1, ABI3BP, ABLIM3, ABRA, ACACB, ACADS, ACAN, ACE, ACHE, ACKR1, ACKR3, ACOT2, ACOX2, ACSL1, ACSM5, ACSS2, ACTA1, ACTG2, ACTN2, ACTN3, ACVR1C, ACYP2, ADAMTS19, ADAMTS20, ADCY2, ADGRB2, ADGRD1, ADGRF5, ADGRG1, ADH1A, ADH1B, ADH1C, ADHFE1, ADIPOQ, ADIRF, ADPRHL1, ADRA2A, ADRB2, ADSS1, AEN, AGBL1, AGL, AGT, AGTR1, AIF1L, AK1, AKAP1, AKAP6, AKR1C1, ALAS2, ALDH1A1, ALDH1A2, ALDH1B1, ALDH1L1, ALDH2, ALDH3A1, ALPK2, ALPL, AMOT, AMPD1, AMY2B, ANAPC16, ANGPT1, ANGPTL1, ANGPTL7, ANKRD1, ANKRD18B, ANKRD2, ANKRD23, ANKRD35, ANKRD65, ANO5, AOC3, AP1M2, APBA2, APCDD1L, APLNR, APLP1, APOB, APOBEC2, APOD, APOL3, AQP4, AQP7, AR, ARHGAP20, ARHGEF15, ART1, ART3, ARX, ASB10, ASB11, ASB12, ASB14, ASB15, ASB16, ASB18, ASB2, ASB4, ASB8, ASNS, ASPA, ASRGL1, ASTN1, ATP1A2, ATP1B1, ATP1B4, ATP2A1, ATP2A2, ATP5ME, ATP5PF, ATP8A1, AVPR2, AZGP1, B3GNT7, B4GALNT4, BCL6, BEST3, BEX1, BIN1, BIRC3, BMP3, BMP5, BMX, BTNL9, C10orf71, C12orf75, C14orf180, C16orf86, C16orf89, C19orf47, C1QL4, C1QTNF1, C1QTNF7, C1QTNF9, C1orf115, C1orf167, C1orf21, C2CD4B, C3orf18, C6, C6orf118, C7, CA3, CA8, CACNA1S, CACNA2D1, CACNB1, CACNG1, CACNG4, CADM3, CAMK2A, CAMK2B, CAMK2G, CAMKV, CAND2, CAPN3, CARNS1, CASQ1, CASQ2, CAVIN4, CBFA2T3, CBX7, CCDC28B, CCDC69, CCDC85A, CCDC9B, CCL14, CCL18, CCL19, CCM2L, CCNA1, CCR3, CD1C, CD24, CD300LG, CD36, CD38, CD70, CD93, CDC25C, CDCA7, CDCA8, CDCP1, CDH1, CDH19, CDH3, CDH5, CDKN1C, CDKN2A, CDNF, CEBPA, CEMIP, CEP76, CETP, CFAP61, CFD, CFL2, CGN, CHCHD10, CHEK1, CHL1, CHST7, CIDEA, CIDEB, CIDEC, CIITA, CILP, CIMAP3, CIMIP2B, CIPC, CIROZ, CISD1, CKM, CLCN1, CLCNKB, CLDN5, CLDN6, CLEC10A, CLEC14A, CLEC1A, CLEC3B, CLGN, CLIC5, CLTCL1, CMYA5, CNKSR1, CNNM1, CNTN1, CNTN4, CNTN5, COBL, COL10A1, COL11A1, COL4A3, COL4A4, COL9A3, COLEC12, COQ10A, COQ8A, CORO6, COX14, COX17, COX5B, COX6A2, COX7A1, COX7B, CPAMD8, CPB1, CPEB3, CPEB4, CPED1, CPT1B, CRACD, CRTAC1, CRY2, CRYAB, CRYM, CSRP3, CTNNA3, CTSG, CTSV, CTTNBP2, CUTC, CXADR, CXCL12, CXCL14, CYB5R1, CYP26A1, CYP27B1, CYP2J2, CYS1, DACH1, DCAF12L2, DCX, DDIT4L, DDO, DENND2C, DEPTOR, DES, DGCR6, DHH, DHRS7C, DIO3, DIPK1C, DIPK2B, DISP2, DKK2, DLK1, DMKN, DNAH14, DNAJA4, DNAJB5, DNAJC22, DNASE1L3, DNER, DOC2B, DOK5, DPF3, DPP4, DPT, DRP2, DSC3, DSP, DUSP26, DUSP29, DYSF, E2F5, EBF2, ECH1, ECHDC3, ECSCR, EDN3, EEF1A2, EEPD1, EFCC1, EFEMP1, EGF, ELF3, ELFN1, ELFN2, EMCN, ENAM, ENO3, ENPP2, EOMES, EPAS1, EPB41L3, EPCAM, EPM2A, EPPK1, ESR1, ESRRB, ESRRG, ETS2, EVA1C, F10, F13A1, F5, FABP3, FABP4, FAM169A, FAM171A2, FAM180B, FAM227A, FAM241B, FANCA, FAT1, FBLN1, FBLN2, FBN2, FBP2, FBXL22, FBXO32, FBXO40, FCN1, FDXR, FEM1A, FGF10, FGF16, FGF6, FGL2, FHL1, FHOD3, FILIP1, FILIP1L, FITM1, FMC1, FMO2, FNDC5, FOSL1, FOXA2, FOXL2, FOXL2NB, FOXO4, FREM2, FRMD1, FRMD3, FRMPD4, FRY, FSD2, FUT1, FXYD1, FYCO1, FZD1, G0S2, GAB1, GABARAPL2, GADL1, GALNT14, GALNT15, GAS7, GASK1A, GBP4, GCOM1, GDF10, GDF15, GDPD2, GGTA1, GIMAP1, GIMAP4, GIMAP5, GIMAP6, GIMAP7, GIMAP8, GINS1, GINS4, GIPC2, GJB2, GJD2, GJD3, GLDN, GLI2, GLRX, GLUL, GMPR, GNAL, GOT1, GPA33, GPAM, GPAT2, GPD1, GPIHBP1, GPM6A, GPR146, GPR158, GPRIN2, GPT, GPT2, GPX2, GPX3, GRB7, GREM1, GREM2, GSTM5, H2AC25, H3-7, H4C4, HADH, HADHB, HBA1, HBA2, HBB, HBEGF, HBG2, HCAR3, HELLS, HEMGN, HEPHL1, HHATL, HIPK3, HJV, HMCN2, HMGCS2, HOPX, HOXC10, HPD, HPN, HRC, HSD11B1, HSDL2, HSPA4L, HSPB6, HSPB7, HSPB8, HTR1A, HTR1D, HTR2A, HTR2B, HTRA3, ICA1, IGF1, IGSF9, IL17D, IL22RA1, IL32, IL33, INMT, IP6K3, IQSEC3, IRS4, ISLR, ITGB1BP2, ITGB6, ITIH4, JAML, JPH1, JPH2, KANK1, KANK3, KAT2B, KBTBD12, KBTBD13, KCNA5, KCNA7, KCNAB1, KCNF1, KCNG3, KCNH3, KCNIP2, KCNJ4, KCNN1, KCNT1, KCTD1, KCTD14, KIAA0408, KIAA1217, KIAA1549L, KIF18A, KIF26B, KIF2C, KIRREL2, KL, KLB, KLF15, KLHL30, KLHL31, KLHL33, KLHL34, KLHL38, KLHL40, KLHL41, KLK10, KLK11, KRT15, KRT18, KRT19, KRT31, KRT4, KRT8, KY, LAMP3, LBP, LDB2, LDB3, LDHD, LEP, LEPR, LGALS12, LGI1, LGR6, LHX6, LILRB5, LIMCH1, LIMS2, LINGO4, LIPE, LIPG, LMO2, LMOD1, LMOD2, LMOD3, LOC102723475, LONRF3, LOXHD1, LPL, LRP2, LRRC2, LRRC20, LRRC30, LRRC38, LRRC39, LRRN4CL, LSMEM1, LSMEM2, LYVE1, MAB21L1, MAFA, MAL, MAMDC2, MAN1A1, MAOA, MAP3K20, MAPRE3, MAPT, MASP1, MATN3, MB, MBP, MDK, MECOM, MEDAG, MEX3A, MFNG, MFSD2A, MGLL, MGP, MGST3, MISP, MLIP, MLYCD, MMP1, MMP11, MMP13, MMP9, MMRN1, MMRN2, MPC1, MPC2, MPO, MPP7, MPZ, MRC1, MRLN, MRPL33, MSS51, MT1X, MTLN, MTUS1, MUC1, MUC19, MUSTN1, MYADML2, MYBPC1, MYBPH, MYCL, MYCT1, MYF5, MYF6, MYH1, MYH11, MYH2, MYH6, MYH7, MYL1, MYL11, MYL2, MYL3, MYL6B, MYLK2, MYLK3, MYO18A, MYO5B, MYO7B, MYOC, MYOCD, MYOM1, MYOM2, MYOM3, MYOT, MYOZ1, MYOZ2, MYOZ3, MYPN, MYZAP, NACAD, NATD1, NCCRP1, NCR3LG1, NDNF, NDRG2, NDUFB10, NDUFB9, NDUFS7, NEB, NECAB2, NEFH, NEURL1, NEXN, NFE2L3, NHERF2, NHSL3, NINJ2, NIPSNAP2, NIPSNAP3B, NKAPL, NKX6-1, NMRK2, NNMT, NOS1, NOSTRIN, NPAS1, NPNT, NPR1, NPW, NPY1R, NPY4R2, NRAP, NRP1, NT5C1A, NXF3, OBSCN, OCA2, OGDHL, OGN, OLIG1, OMD, OMG, ORC1, OTUD1, P2RX6, P2RY2, PABPC1L, PADI2, PAIP2B, PAMR1, PAPPA2, PAQR9, PARD6B, PCDHA10, PCDHA11, PCDHA6, PCDHA8, PCDHAC1, PCDHB10, PCDHB11, PCDHB12, PCDHB7, PCDHB8, PCLO, PCNT, PCSK6, PDE11A, PDE4B, PDE4DIP, PDE5A, PDE7B, PDGFRA, PDGFRL, PDK2, PDK4, PDLIM3, PDLIM5, PDZRN3, PEBP4, PECAM1, PEG10, PERM1, PEX5L, PFKFB1, PFKM, PGAM2, PGM5, PGPEP1L, PGR, PHF21B, PHKG1, PHYH, PI15, PI16, PINK1, PIWIL1, PKIA, PLA1A, PLA2G2A, PLA2G4F, PLA2G5, PLAC9, PLCB1, PLCD4, PLCXD3, PLIN1, PLIN2, PLIN4, PLIN5, PLN, PLP1, PLPP2, PLPP7, PLPPR3, PLS1, PMP2, PNMT, PNPLA2, PODN, PODNL1, POMC, POPDC1, POPDC2, POTEC, PPARG, PPARGC1A, PPBP, PPDPFL, PPP1R14C, PPP1R16B, PPP1R1B, PPP1R27, PPP1R3A, PPP1R3B, PPP2R3A, PPP4R4, PRELP, PRG4, PRKAA2, PRKAG3, PRKCH, PRKCQ, PROB1, PRRX1, PSD4, PTCHD4, PTGDS, PTGER3, PTGFR, PTPN5, PTPRH, PTPRQ, PYGM, RAB3C, RAMP1, RAMP2, RAMP3, RAPGEF3, RASD1, RBFOX1, RBP7, RCAN2, RCC2, RCSD1, RDH5, RELL1, RET, RETREG1, RGS22, RGS6, RGS9BP, RHBDL2, RIPK4, RIPOR2, RNASE1, RNF144B, ROBO4, RORC, RPH3AL, RPL3L, RRAD, RTL3, RTN2, RXRG, RYR3, S100A1, S100A2, S100A8, S100B, S1PR1, SACK1H, SALL4, SATB1, SCARA5, SCARF1, SCHIP1, SCN1B, SCN2B, SCN4B, SCN7A, SCNN1G, SDC1, SEC14L5, SELENBP1, SEMA3E, SEMA3G, SEMA6D, SERPINA5, SERPINB1, SERTAD2, SETD7, SFN, SFRP4, SFRP5, SGCB, SGCD, SGCG, SGPP2, SH2D5, SH3BGR, SHE, SHISA4, SHISA6, SHMT1, SINHCAF, SIRT2, SLC14A1, SLC16A7, SLC1A7, SLC22A3, SLC25A34, SLC25A4, SLC25A48, SLC29A2, SLC2A4, SLC2A5, SLC36A2, SLC36A4, SLC40A1, SLC44A3, SLC45A3, SLC5A4, SLC6A11, SLC7A11, SLC7A2, SLC7A3, SLC8A1, SLC9A9, SLN, SMOC2, SMOX, SMPDL3A, SMPX, SMTNL1, SMTNL2, SNAI3, SNAP25, SNCG, SNTA1, SOD3, SORBS1, SOWAHB, SOX18, SOX4, SOX7, SPARCL1, SPHKAP, SPINT2, SPNS2, SPOCK3, SPP1, SPTB, SPTBN2, SPX, SRL, SSC5D, SSPN, ST3GAL1, ST8SIA2, STAB2, STAC3, STBD1, STEAP4, STMN1, STRIP2, STRIT1, STYXL2, SULT4A1, SVEP1, SYBU, SYNM, SYNPO, SYNPO2, SYNPO2L, SYPL2, SYT13, SYT2, SYTL5, TAL1, TBC1D4, TBX15, TCAP, TCEAL1, TCP11L2, TENM1, TENM2, TENT5C, TEX11, TFEB, TFF3, TGFBR2, TGFBR3L, THRB, THRSP, THSD1, THSD7A, TIE1, TIMP4, TINAGL1, TLCD4, TM6SF1, TMEFF1, TMEM132A, TMEM140, TMEM179, TMEM273, TMEM38A, TMEM52, TMEM74, TMOD1, TMOD4, TMT1A, TNFRSF10B, TNFSF12-TNFSF13, TNNC1, TNNC2, TNNI1, TNNI2, TNNT1, TNNT3, TNXB, TP63, TPD52L1, TPM2, TPM3, TPO, TPPP3, TRAF4, TRDN, TRIM17, TRIM46, TRIM50, TRIM54, TRIM63, TRIM72, TSPAN7, TSSK1B, TTC6, TTF2, TTLL11, TTN, TUBA4A, TUBA8, TUBB1, TUBB4A, TXLNB, TXNIP, UBAC1, UBE2QL1, UCP3, UGP2, UNC45B, UNC5B, UPK3A, UQCC5, UQCR10, UQCRFS1, USHBP1, USP13, USP53, VAMP5, VANGL2, VIT, VPS37D, VSIR, VSNL1, VSTM5, VWA5B2, VWF, WDR49, WIPI1, WNT11, WWC1, XIRP1, XIRP2, YBX3, YIPF7, YPEL3, ZBTB16, ZBTB47, ZDHHC2, ZMAT3, ZMAT4, ZNF106, ZNF185, ZNF366, ZNF385B, ZNF385D, ZNF488, ZNF727, ZNF729, ZNF98, ZP3
